Paper: PMC5456914
Gene lists read by software from the paper's tables and supplementary files (Rummagene). Names were converted to human gene symbols, whatever the organism studied; row order is not kept.

Column: materials-09-00512.nxml--Tested_Groups
Caption: The descriptive statistics for the Weibull distribution are shown in **Table 3**  Point and interval estimates of the Weibull parameters modulus (m) and scale (s) based on ML or YonX/hazen, respectivelyG1G2G3G4G5G6
Genes (5): BAG6, C6orf47, CLIC1, GPANK1, PRB3
